Paper: PMC6367277
Gene lists read by software from the paper's tables and supplementary files (Rummagene). Names were converted to human gene symbols, whatever the organism studied; row order is not kept.

Column: Table_3.XLSX-Sheet1-Unnamed_7
Caption: in GFP+ cells vs. GFP– cells (i.e., the rest of the embryo) (data in **Table S3**)  Click here for additional data file
Genes (58): CALML5, CCDC39, CCDC40, CFAP298, CFAP43, CFAP52, CFAP73, CFAP91, DNAAF10, DNAAF11, DNAAF19, DNAAF3, DNAAF5, DNAAF6, DNAH10, DNAH11, DNAH12, DNAH2, DNAH3, DNAH5, DNAH6, DNAH7, DNAH9, DNAI1, DNAI2, DNAI7, DNAJB13, DNAL1, DNAL4, DNALI1, DPCD, DRC10, DRC11, DRC5, DRC7, DRC9, DYNLRB2, DYNLT2B, FBXL13, FOXJ1, LRRC56, NME7, NME8, NME9, ODAD2, ODAD3, ODAD4, PIH1D1, PPIL6, RFX1, ROPN1L, RSPH1, RSPH4A, RSPH9, TEKT1, TEKT2, TEKT3, ZMYND10

Column: fgene-10-00024.nxml--Human
Caption: reflected in the fact that the majority of PCD-causative genes have functional Drosophila homologs (**Table 6**)  PCD gene homologs in DrosophilaARMC4C21orf59CCDC103CCDC114CCDC151CCDC39CCDC40CCDC65CCNODNAAF1DNAAF2/KTUDNAAF3DNAH11DNAH5DNAH8DNAI1DNAI2DNAJB13DNAL1DRC1DYX1C1GAS8HEATR2HYDINLRRC56/ODA8LRRC6NME8RSPH1RSPH3RSPH4ARSPH9SPAG1TTC25ZMYND10
Genes (32): CCDC39, CFAP298, DNAAF1, DNAAF10, DNAAF11, DNAAF19, DNAAF2, DNAAF3, DNAAF4, DNAAF5, DNAAF6, DNAH10, DNAH11, DNAH12, DNAH5, DNAH6, DNAH7, DNAI1, DNAI2, DNALI1, DRC1, DRC2, DRC4, MIA2, ODAD3, RUVBL1, RUVBL2, SPAG1, TEKT1, TEKT2, TEKT4, ZMYND10

Column: fgene-10-00024.nxml--Human_gene
Genes (32): CCDC39, CCDC40, CCNO, CFAP298, DNAAF1, DNAAF11, DNAAF19, DNAAF3, DNAAF4, DNAAF5, DNAH11, DNAH5, DNAH8, DNAI1, DNAI2, DNAJB13, DNAL1, DRC1, DRC2, DRC4, HYDIN, NME8, ODAD1, ODAD2, ODAD3, ODAD4, RSPH1, RSPH3, RSPH4A, RSPH9, SPAG1, ZMYND10
